Gene lists read by software from the paper's tables and supplementary files (Rummagene). Names were converted to human gene symbols, whatever the organism studied; row order is not kept.

Genes (47): IFNG, IDO1, UBE2L6, TRAF3IP2, HIPK2, ABCB1, CLEC1B, SOCS1, PARP14, TSC22D1, CITED2, HSPD1, RFX1, MYL4, IL2RA, AIM2, NAPB, KLRC1, PSG9, THAP1, STAT1, TXK, PSMB9, ILK, ACVR1, STK24, IFITM1, HLA-B, GADD45B, IL11RA, DUSP5, SOX4, PHPT1, CASP3, PSMB8, IFI35, LARP1B, GBP5, IL6R, TAP1, ISG20, GCH1, GBP2, BST2, MAN2A1, JAK2, YWHAQ
Column: 12977_2019_508_MOESM1_ESM.xlsx-DEGs-Normal_vs_HAM_TSP
Caption: A total of four miRNAs including hsa-mir-2**1**  Additional file 1: Table S1. List of the identified DEGs in each group

Genes (21): BATF, PTPN6, FAM53B, ITGAL, PKIA, BAK1, PSME1, IL15, PSMB8, CD6, STAT1, MAPK13, AIM2, SLPI, PHPT1, PSME2, FCER1A, CASP1, ARHGAP30, IFIT2, SEC24C
Column: 12977_2019_508_MOESM1_ESM.xlsx-DEGs-ACs_vs_HAM_TSP
Caption: A total of four miRNAs including hsa-mir-2**1**  Additional file 1: Table S1. List of the identified DEGs in each group

Genes (176): RIPOR1, DENND1A, VAMP5, CDCA7L, ACTA2, HPGD, EXOSC7, RPL36AL, ANKRD10, BIRC6, DBP, NOP53, CTSB, FBLN2, HMGA1, MRPL48, PPM1F, CPNE2, CORO1C, ZC3H14, MAPKAP1, ATF3, TRIM22, POLDIP3, TPSG1, EZH2, ING3, CEP55, INSIG1, RPS6, SPAG7, GTF2F1, SYT11, P2RY11, CRELD1, ABHD8, YWHAH, IL16, MAGED2, NENF, ITGB1, VPS11, BMP2K, MAP1LC3B, CHMP7, STX1A, KLF11, LMAN2L, BCAT1, GALM, ETFA, RNF113A, UGCG, GTF3C1, AKR1C3, HMOX2, SLC16A1, RAB40C, GANAB, OGG1, PPIE, DEAF1, H4C4, RBX1, DPP4, CCR4, WDR41, HSP90AB1, LST1, ANKRD28, AGMAT, TRERF1, RPS15, CITED4, CSNK2A2, TAP2, STIMATE, LRRFIP2, GOLPH3L, APRT, CTLA4, KIF1B, EGLN2, RAP2A, ABCC4, TTYH2, MIB1, PAF1, TSPAN5, PQBP1, ZC3H10, SNX3, LSS, DTNBP1, EPS15, ABTB3, RPS14, CES2, EHMT2, PARVB, VIM, FXN, H2BC12, HLA-DRA, SULT1A2, CALML4, HSCB, CORO1A, EFNA4, WDR53, GTPBP8, IL27RA, CALCOCO2, TAMALIN, RBM8A, SLC9A9, SOX8, DNAJA4, CDKN1A, SERF1B, FBXO42, STAT1, RPL5, RALGDS, GPR137B, CD7, PPAN, TMBIM1, RNF11, CCS, WBP2, H4C1, SMARCD2, CACYBP, SPHK2, NUMA1, KIF13B, RABGAP1L, ALKBH7, TMEM101, PUS1, DAAM1, GMIP, BAG4, RDH10, ABCF3, EEF1D, GALC, MRPL55, CHN2, DLGAP4, STX11, PDE6D, FAS, NUDT16L1, TMEM156, ATP6V1E1, SLC61A1, ACADVL, OPTN, STIP1, TAP1, ARHGAP21, SRC, ENDOG, MFHAS1, MFAP3, NDUFA3, NINJ2, WARS1, LRRN3, TERF2, WIPI1, LAS1L, PPM1A, ATP1B1
Column: 12977_2019_508_MOESM1_ESM.xlsx-DEGs-Normal_vs_ACs
Caption: A total of four miRNAs including hsa-mir-2**1**  Additional file 1: Table S1. List of the identified DEGs in each group

Genes (820): MTMR2, CHERP, SIRT1, MST1, ITGB1, FLNA, PRRC2C, MAP1B, MPRIP, SNAP23, SLCO3A1, TJP2, CDC20, SFRP2, OLIG2, MED15, PARVB, AHNAK, PDE6D, DDX19A, MCMBP, RBX1, SLC2A3, PKP2, HDLBP, SOCS4, NANOG, SFN, STK40, AGO1, LARP1, H4C11, ARHGAP21, WBP2, MCM5, DEGS1, RTN4, STAG2, CCNE2, P2RY11, EDC3, H4C12, AKAP8, NELFCD, H3-4, EMP1, NDRG1, ARL6IP5, RPIA, QDPR, CEBPB, REEP3, EFNA4, TNIP2, BMP2K, NOP56, TMBIM1, FOXP1, ABCF3, GAPVD1, EPS15, RPS15, GHITM, ZNF598, H2BC3, PTMS, WARS1, SENP1, BCL2, CTSB, HMGA1, VAMP5, ATP2A2, RICTOR, STIP1, H2AC4, DST, EFHD2, SMARCC1, PPP3R1, RRP1B, GTF3C3, PPP6R3, HUWE1, DRG1, TMOD2, RETREG3, CCS, ACSL1, ACSL4, INSIG1, FIGN, POLR2A, SERINC3, PCSK1N, GRB2, KIF13B, CES2, LRRFIP1, MAFG, S100A2, FKBP1A, PUM2, ZC3H10, CCND2, H2AC12, PRR12, SNTB2, ARSG, DUT, RANGAP1, ARPC5, SAA1, NSUN5, GALC, MCM2, PLCG1, TMEM101, H4C8, OPTN, DBR1, H1-2, CKAP5, FAS, PQBP1, UBR4, TGM2, WIPI1, GIGYF2, DCTPP1, CREG1, AKAP8L, WDR53, WDR41, H3C15, RARA, H4C13, CDON, YIPF2, NENF, CFL1, NASP, CDKN2AIP, H4C5, H2BC11, DMD, TAP2, SP1, WBP11, PYGB, STIMATE, NFE2L1, TMEM109, SERF1B, CALCOCO2, RAP2A, HMOX2, ANKRD28, RPS25, CXCL9, RRAGA, KHDRBS1, MET, RDH11, NOL9, CHN2, CTLA4, JAZF1, EPS8L2, MCM10, H3-3A, HSCB, THAP12, SNX3, IMPA1, TNRC6B, TLE3, CMPK1, OPA1, DHX38, SURF4, H1-3, RALGDS, SRRM2, MAP3K1, KANSL2, KBTBD6, CRELD1, TRERF1, PLPBP, DDX21, EHMT2, RNF40, NOTCH3, PPP2R2A, ATP6V1E1, PAF1, ABCC4, UGCG, MCM4, CRYAA, H4C2, KLB, KIF11, H4C1, KLF13, ZC3H12C, TP53, IRGQ, PPP4R3B, PEX19, STX11, RRAS, UBQLN2, CYB5B, GOLPH3L, TPD52, VAMP2, PPM1A, MAGEA6, DBP, CXCL12, BAG6, H2BC17, AXIN2, ZAP70, SMARCC2, HPRT1, SMARCA4, RAB3GAP2, MMS19, NOP53, DDX56, BCL2L13, MTDH, SREK1, MRPL48, MAP4, UHRF1, DTYMK, ADARB1, RBM12, THOC2, BCLAF1, RPS4Y1, H3C2, SLC6A16, DSP, FBLN2, SUPT5H, SLC1A5, PEA15, HMGA2, APOL2, MTAP, UBA6, FZD3, D2HGDH, SBNO1, H3C12, XK, MAP2K1, MAPKAP1, CALD1, TMOD3, ETS1, TRAIP, MFN2, PPIL2, ADO, VOPP1, TAMALIN, SLC9A9, IK, H3C7, SSR1, LSS, RABGAP1L, ING3, MCM3, SPTBN1, TRRAP, BLCAP, YWHAH, SON, KPNA1, HIF1AN, RPS14, NNT, SYT1, ACTG1, AHI1, H3C11, C2CD5, HSP90AB1, GFPT1, ITGA5, IFNB1, LMAN2L, PPIE, PHF19, IKBKB, UBE3C, SYT11, HOXB8, TPPP, UBA2, H2BC26, PRPF40A, PRKCE, FXR1, TFAM, CD44, H4C14, BMI1, ERLIN2, ARF6, ZC3H14, POLDIP3, TBL3, DHCR7, TMEM156, DNAJC5, BTF3L4, RHOA, APEH, RHBDD1, STOML2, WASHC5, PPP1R10, RPL36AL, ETFA, MYCN, BTBD7, MAGEA2, SPHK2, SLC2A14, CCND3, MLH1, NOTCH1, TTLL12, BLTP3A, BCAT1, CDKN2A, XRCC1, SLC11A2, ACADVL, PPIA, H3C4, ZC3H18, H3C1, ZNF711, METAP1, MAP1LC3B, CAPZB, VEGFA, H1-4, DEAF1, H3C8, ERCC6L, GTF3C1, H1-10, PROSER1, FOXP3, MCM6, TNKS2, EHD1, H2AC1, NFATC2IP, POFUT3, H2AC21, RAE1, AKR1B1, EIF4G1, CEP170, H4C16, CITED4, ALDH9A1, GAS1, SPAG7, RDH10, POP1, ABTB3, DLGAP4, DTNBP1, SYNE2, H2AC16, SORT1, RBM15B, JAG1, TOMM40, UBE2S, VPS45, KIF2C, INTS10, CCT3, CCND1, MTA2, RPA1, ZNF644, EEF1D, VCL, ETS2, HSPA1A, TTC21B, ZNF407, GPM6A, NUCKS1, CORO1A, CD7, CAD, RPL37, STAT1, RPS6, EXT2, KIF5B, HOXC13, MAGEA12, EGLN2, ACTN1, HPGD, RALB, HECTD2, ENDOG, H3C3, LAS1L, ARHGAP1, DDX10, DACT3, STX1A, EARS2, PPM1F, CEP55, RASA1, UBAP2, RPL37A, MMP16, GDE1, OGFOD1, TASOR, SLC61A1, MYO1C, H2AC25, CSE1L, TIGAR, TAC1, KIF1B, NINJ2, PAX3, PWP2, B4GALT3, HNF4A, CAPN1, IMPDH1, MRPL55, CAPRIN1, SELE, PHC3, ANAPC5, ESYT2, CDKN2C, E2F5, H4C6, HBS1L, AGPAT5, ATF3, CNTNAP2, KMT2D, FEN1, TNFRSF6B, XRN1, H2AC11, WDR77, GYG1, ADNP, RCN1, PUS1, SPTAN1, CDKN1A, ESR1, ALKBH7, FAM3C, SFXN1, TOB1, SMARCD2, TFRC, H4C4, CCNL1, PNPLA6, DNAJB6, ACTA2, FH, CALML4, GPI, IGF1R, IMMT, LAMB3, KLHL31, UTP14A, SOX2, EPB41L2, H2AC13, SULT1A2, H4C3, RDX, TSPAN14, EBP, MYC, OGG1, GRINA, NDFIP2, SPI1, CHMP7, LATS2, ARL6, CSNK2A2, TNRC18, EZH2, INHBA, FBXO42, MAPK3, DLL1, WASF2, NT5C2, CLTB, PTPRJ, ITGA6, GRM7, RIPOR1, IMPDH2, RAB40C, CDC25C, PLIN3, NFAT5, LRRFIP2, BIRC6, RNF113A, UTRN, TSPAN5, GTF2F1, WNT1, RPS2, RBM8A, RNF11, ATP1B1, RBCK1, RPS13, CDK1, CACYBP, HLA-DRA, RRBP1, SLC9A6, HDAC1, GPR137B, CIPC, MRPS27, GJA1, TRIB3, AKR1A1, MRPS26, SOX8, KLF11, NUS1, HOXA7, MOV10, POGZ, ULBP2, ECD, AIMP2, SATB2, CMAS, MKI67, MIB1, CENPO, STAM2, CTNNB1, AP2B1, TRIM22, EPHA2, CDCA7L, G3BP2, RPL5, GALM, MCM7, BMP7, MFAP3, TTYH2, LRRC28, CDKN1B, TXNIP, AKR1C3, GMIP, TNPO1, GLCE, H2AC6, SOST, AGMAT, NUP62, VPS37B, ILF2, TIAM1, MYB, RPL12, KATNAL1, CTTN, DENND1A, NOTCH2, NUDT16L1, HNRNPUL1, ZNF275, H2BC12, EFNB1, PPAN, TPSG1, IMP3, VPS11, HIBADH, STRAP, TCOF1, KIF4A, GDI1, EFNA1, KLF9, ATXN2L, CDK4, FAH, SSH1, FOSL1, PYCR1, CCR4, H1-5, ANXA4, RIT1, CPT2, H2AC17, H2AC19, JCAD, DDAH1, CPNE2, E2F1, YY1, LEF1, DKK1, LST1, PRR3, APRT, UBP1, PUS7, CYP51A1, MAP3K9, AFAP1L2, HSD17B10, KLHL13, BIRC3, CDC25A, CORO1B, DNAJA4, NUMA1, NCBP2, CASR, IL27RA, TSN, TENT5A, GANAB, PTPN11, RRM2, MRE11, GNPDA1, H3C13, H2AC20, RBM26, PPP2R5C, TNPO3, GTPBP8, U2SURP, TES, TXNRD1, RSU1, POGK, MFHAS1, POLD1, H2AC7, NACC1, SUGT1, PDGFRA, ATP6V0E1, ANKRD10, XIAP, NUFIP2, CAPG, H3C14, ABHD8, FSTL1, SERPINB1, TYMS, RET, NT5E, H2AC18, MBNL2, DPP4, CDAN1, H2BC21, DDX24, MDM4, CCL22, SGPP1, DAAM1, TXNDC5, NUMB, MED12, DDAH2, AP2A2, YBX1, AP2M1, MYO1D, ICAM1, H2AC14, NUP93, DNAAF5, LDHA, RBM33, SLC38A1, GLI2, CARF, ACSL6, IGF2BP3, PRIM1, TTC33, NUDT5, TATDN2, CYP27B1, MAP3K7, EPHA5, H2BC1, CORO1C, H3-3B, ZFR, CDK6, SRC, LRRC40, SLC16A1, FXN, POU2F1, ME1, H2AC15, MAGEA3, OBI1, ACSS1, PTCD3, TPM1, NCAPG, AKR7L, AXL, CYTH1, MAGI1, LRRC59, DKK2, ALS2, ZC3H4, MLX, RPS7, ERLIN1, EXOSC7, VCF1, PIGT, SLC4A7, SETD3, AKR7A2, NUP42, GATA4, CAMTA1, IL16, COL4A1, H3C6, MAGED2, FOXN2, ZSWIM7, USP47, E2F3, LRRN3, POLR3E, PRRC2B, BAG4, SNX12, UCK2, NDUFA3, RNF167, DUSP18, RAN, CDC23, H4C9, LLPH, NUP98, HSPA1B, AP2A1, GEMIN5, SNRPA1, RNF38, H3C10, H2AC8, EXOSC5, LASP1, H4C15, EXOC6, KLC1, SH3BGRL3, H1-1, EFNB2, MTMR9, MYOF, KIF2A, TAP1, GORASP2, CDC5L, DIABLO, NUP188, VIM, KTN1, TERF2, FAM13B
Column: 12977_2019_508_MOESM1_ESM.xlsx-DEGs-Normal_vs_ACs_DEGs_targets_of_DEMs
Caption: A total of four miRNAs including hsa-mir-2**1**  Additional file 1: Table S1. List of the identified DEGs in each group

Paper: PMC6937958
